Paper: PMC9857100
Gene lists read by software from the paper's tables and supplementary files (Rummagene). Names were converted to human gene symbols, whatever the organism studied; row order is not kept.

Column: VMS3-9-181-s009.xlsx-Sheet1-Unnamed_1
Caption: Supporting information  Click here for additional data file
Genes (12): ACLY TIMP1 THRSP ACSS2 PDHB LYZ CXCL14 NEGR1 CLU MBP ME1 NRIP3

Column: VMS3-9-181-s003.xlsx-Table_S5_B_vs_C_mRNA_diffgene-Unnamed_1
Caption: in the cold acclimation group, with 731 upregulated genes and 510 downregulated genes (Table **S5**)  Supporting information  Click here for additional data file
Genes (1526): MIEF2 ATXN7L2 MTFP1 DHX9 KSR1 CHL1 BLTP3A FOLR2 CAPN6 ZNF358 RASAL1 ALDH4A1 FHOD3 PPM1J RBX1 ACTN1 AP3D1 SGCB MEI1 SLC17A7 RIN1 MC2R PPP1R9B NDUFA1 C8G DNMBP ATP13A4 RBBP7 FAM185A COX7C CA12 SOX13 PNPO PTCD2 NOTCH1 STK10 HIC2 CHIA KCNMB4 WDR62 EIF4EBP1 GSTA2 CALCOCO1 TP53INP2 CAVIN1 TAT PAH HMGXB3 HSPE1 SAMD4A VPS52 CCDC9B C1QTNF4 FDX1 CBR4 NUCKS1 NT5DC1 ZNF697 SBF1 ESR1 ACTG2 KIRREL1 OGN CXCL11 EGFL6 ESPN MRPL54 SNTB1 MT1A TM7SF2 PALM3 PRRC2A TAF1D FNIP2 MASP2 VANGL2 ANGPTL1 DAPK3 PPA2 FMO1 SFT2D1 SORCS2 CST3 CTNNA3 SHD PMEL PLCXD2 SBK2 MDH1 TECR LRP4 RPS16 THSD4 TIMM17B RAB37 ECHDC3 USP14 TMBIM6 IRF2BP2 IVNS1ABP ALDH1A1 CYB5B XPO1 MROH2B TNFRSF12A TMEM121B NDUFC2 EBF1 LNX2 ANXA4 JAKMIP3 EFR3B MCTP2 SPACA1 E2F3 NSDHL SEMA4D POLR2A CALM3 FMOD CAV2 FURIN SAG DYNLL1 ZNF395 MCEE EPN1 COL8A2 BRD1 SLC36A1 GIGYF1 ACVR1C PEX7 ELF4 JPT2 TLR10 RPL26 EP400 RGS6 ITGA5 CPT1A NCALD RAB35 LRFN4 SFSWAP METTL21C ATL2 EHBP1L1 MPHOSPH6 ERAP2 CPXM2 FFAR4 PEAR1 CUL4B HNF4A TMEM141 LDLRAP1 GJA1 TREML2 ERG28 KMT2D PLVAP SLC25A1 GALE CAMK4 CILP2 MATN4 SH3BP4 CDO1 HAS1 CDYL2 ACO1 MAOA ANGPTL8 FBRS BRPF1 SHPRH DNAH1 AACS MINDY2 C8orf88 TIE1 SUPT5H CYCS CCIN MSMP PSMB7 AGXT2 ZCCHC17 ASB4 VEPH1 FANCE ARMCX2 CYSLTR2 WASHC4 EIF4ENIF1 MFAP5 SAMD3 CHRM2 HLCS HEBP1 REC8 SRRM3 AIMP2 FAM162A GLIS2 SRXN1 CMYA5 NTSR1 SNED1 SLC5A3 ATP5F1A GAMT PAPPA2 STEAP1 CDH11 PEX11A STK39 LTO1 SLC2A5 SIRPB2 CNKSR1 MLLT6 WSCD2 RNF39 ADPRM CPEB2 IL17RD LMCD1 DGAT2 GORAB SLC35D3 CEACAM19 DENND2B SMOC2 PHRF1 TOPAZ1 RGS16 SNAPIN HTD2 LATS2 SNX25 ZSCAN23 HNRNPM NUP42 LTF AHDC1 DAO SLC25A40 SLC7A10 NDUFAF1 RPS4X CRY2 POLD3 MAPK7 CAMSAP2 PLAAT5 POLH SEC16A ZNF248 FADS2 HK1 POLR2E MAPK10 NDUFS1 PLCL2 ETFA SPTAN1 THBS4 MPC1 TEKT3 KLF15 ANXA5 STX1B RBKS RCN3 SRI TXN2 ABCB5 PDLIM7 ZNF865 NDUFA11 ATXN2L NABP1 RARA TRAF3 FAM13C RUSC1 CASTOR1 MIEN1 THNSL1 ATP5IF1 THRSP PPARG ALDH7A1 RNF207 BPHL TGFB2 XTBD1 VASP TGFBR3L CCL22 PPIF RPL10 FMO4 AXIN1 ZNFX1 ARL4D PRR5L VWA8 LTBP2 PTK2B FKTN NEB TCF3 GRK6 TCF20 ECM2 RAB3A ELMOD1 PRKRIP1 MCF2 CNTN1 CMBL CYP4V2 RALA RUSC2 AMN MMUT TIMM50 GPR4 KLF13 CD320 ACAT2 CPXM1 COQ9 PON2 CA5B SLC7A1 ARL6IP1 C17orf58 WDR17 H4C2 PDE4B CYC1 UQCC1 SLCO3A1 TMF1 CHM ABHD15 FILIP1L ACBD4 ZMIZ2 PLEKHD1 SPRY3 ARHGAP29 COX17 UBL7 OAS2 MYH9 VIPR2 NUAK2 ATP5MC1 VWF CZIB ADAM12 SKAP2 PDE6A SH3D19 AKAP19 TCIM GABRA2 LAMA5 RGL1 RARRES2 MAP4K3 MPV17 ME1 PECR SYNPO COX7A1 RAP1GAP MAST2 H1-3 MX1 C16orf89 INSR AURKC TMEM45A ENOSF1 MAPKAPK2 TAP1 ADGRA3 CACNA2D1 KIF19 SETD1B SERPINF1 DRAXIN DGAT1 FDPS ATF4 PRRT1B LIMK2 SAPCD2 MAB21L3 ZNF385D RASL10B TNFAIP2 TM2D1 PLEC HMGN2 CCDC85C ZNF207 LOXL4 SCARA5 CNPY2 STAT6 COL11A1 ZBED4 TAB1 COL11A2 NDUFS7 COPS5 KNG1 LUZP1 AMDHD1 ACSS3 SLC44A5 CROCC2 APIP PDHX RAB6B MPP1 C2CD2 MYL9 DACH1 TANC1 TNFRSF1B BDH1 MGST3 THBS1 ERGIC2 H1-4 MAP3K8 GNA15 MYH11 BMP6 TBATA COL1A2 ATG10 BEX4 CSPG5 SLC60A2 MALT1 STAC3 TSLIG1 SIGLEC15 COMMD3 LLGL2 PCYOX1 SLC37A4 HYAL1 LEPROT DHX38 MED12L NSMF DUOX2 ZNF792 NAV2 FUCA1 NAV1 COMT METTL26 GAREM1 COL15A1 ATP5F1D VSIG4 ZNF541 PHLDA1 BHLHA9 AMPD2 FHIP1A CYP51A1 SDHB FAABTP GTF3C4 NFKBIE PCYT1A SELP SLC4A5 GYS2 DARS2 MPPED1 ST6GALNAC1 KLHL31 FER1L5 MTLN DBI ACSS2 SLC36A2 CSF3 PRRC2B RARB EMC4 CNKSR3 IL5RA NDUFS5 WWC1 ENTPD1 LRRC71 RIPOR1 FPGT PRDX5 HSD17B12 FRK SLPI PLD5 PPARD IKBKG RNF145 FUS MRPS14 ESRRG H2BC11 SAT1 CHI3L1 RGS5 TAF5L RDH5 G6PD ARPP21 EFHD2 AXL ANGPTL4 PIK3C2G DUOX1 OXR1 FH ATP13A5 PML TIMM44 MRPL49 NRAP RHBDF2 ARHGEF40 CRIM1 PGC H2AC6 HACD2 NDUFB11 CIDEA SYNPR NFATC4 TMEM97 XPR1 PHLDA2 ALS2CL TMEM169 DNAH11 MYC MTSS1 ISOC2 DLG5 TNS1 METTL9 HOMEZ PROC MICALL2 ATP5PO CPA5 FABP3 ZNF629 CLCN7 TRIM56 ABHD17C TKT TSPAN12 UQCRQ TNMD COX6A1 SF3B2 CCDC91 RASGEF1A C7 TMEM220 ECI2 ST3GAL5 PIP5K1C ADGRL1 PIDD1 IFITM3 FAM169A ACSS1 PTPRD AUH ATN1 PGR HES6 PTX3 GLYATL2 FLI1 CAPN15 PLIN4 CCL2 ITGB4 SLFNL1 CSMD3 KCNE3 BMP5 C1orf198 EDN3 RHCG CAPN8 ARL14EPL AMT RDH16 AHCYL1 KCNMA1 H2AC25 TRAPPC4 AGL GPRC5A ANKRD28 NDUFA8 ADRA2C TIAM2 ATP5PB NPLOC4 CALM1 EPPK1 ATP1A1 TMEM71 SKOR1 SLC24A3 EIF3H KGD4 ERP29 ITPRIPL1 FOCAD NDUFA6 TADA2B MOK ZBTB47 GRHPR TNK2 LIPG DMD ABHD3 CIZ1 PRKAR1A PON1 PROCR IRF2BPL NFKB2 GALNT10 SLC26A11 GCAT EHHADH ZNF106 SEMA3A COL14A1 ARV1 ATG4C FASN TLE3 AOPEP MYBBP1A S100A1 PCDH1 LIN7A ABCC8 BCL9 SESN1 SLC2A4 RND1 SCP2 ADORA3 RCBTB2 MRPL35 COL4A2 GDAP1L1 IL2RA DNAAF9 MGAT5 CRAMP1 PPIC CSF1 MYH3 SLC25A4 NCAM2 IGFBP6 THAP6 ZFP28 S100A14 ULK1 HCFC1 UNC13C ELK3 ACACA KLHDC8B FNDC5 TMEM59 ZNRF1 STX3 NIT1 PEX1 LGALS1 EMB SPON2 NR5A1 LPL CACNA2D2 LONRF3 DFFA BIN3 PRDX6 PTBP1 SFRP4 PEX3 NOTCH2 B4GALT5 JCAD ACSM5 ACOX3 SH3RF1 REM2 GCDH NNAT GABRA6 SRSF11 YBEY PACSIN2 MAP3K11 LYZ PANK3 CTDP1 HAAO GGACT RSPO3 ACADL ISLR2 CDH7 GATAD2A MAB21L1 CYTH1 PIF1 NMT2 ALAS2 PATL1 LIMCH1 MTA1 CCN2 SIX1 GAK HECW2 GRID2 CIDEC NRIP3 NDUFB8 H2AC15 PON3 FAM180B AP3M1 MARCKSL1 RPL11 METTL4 CHPF CCND2 ZBTB7A ATP6V1C1 FAM163A SAR1A PLEKHA2 LGR5 UNC5B DCX ZC3H12A SGPP2 CACNB4 FZD5 RGS22 NCAPH NRXN1 KLHL29 DLAT CAV1 KCNK7 MARCKS GJB1 TMEM182 C2 TDO2 LSAMP IL27RA CRYAB PIN4 ERLEC1 GPAT3 GASK1A INSIG1 CELSR2 ASB5 HDAC7 CRISP3 ZSWIM8 DCLRE1B UGT2A3 PRSS53 BAHD1 GBP2 CDH3 ATP10A FAM162B PCDHAC2 SLC16A12 PLA2G3 KANK3 CECR2 FOXA1 CYB5A FRRS1L AHCYL2 FRAS1 PDHB TRIQK KLB HSD17B8 NDUFAF7 SLCO6A1 DIDO1 SLIRP GAL3ST1 PLEK GJB3 MRTFA MYLK4 PGS1 PTGES C11orf96 DAD1 SLC25A36 BCAS4 PSPH C11orf86 MPP7 QPCT LDHD MRPL39 AKNA GPR155 AOX1 SLC4A7 MGP TMA7 S100A12 TREX1 SCGB1D1 FAP CD44 PMEPA1 SUGT1 MT-CO1 ARHGEF11 PHC2 RPL39 DNAJB7 AQP5 ART4 ZFAND5 TMEM127 SPG7 SPATA31H1 RAB11FIP5 ZC3H12C TBCK UQCRC1 PROSER1 SEC62 NUDT16L1 VDR PWWP3B PHLDB2 NKIRAS1 UROS SVIP ANKRD11 CDH19 SULT2A1 RNASE1 CCDC80 ABHD2 STMN4 TEAD4 HACL1 CPSF3 PHB2 GPR34 KCNJ8 ASXL1 LHPP CIC BCL3 DCXR PHLDB1 DAB2 BRI3BP TMEM100 MEF2D GNAO1 GLIPR2 CTSL NDUFS4 GPX8 TOP2A IRS2 ADISSP ALKBH7 DNAJC6 HMCN1 HERC5 ZMAT5 CCDC117 CMKLR2 SLC1A3 FSIP1 RNF125 SCAF1 PFKFB2 CCDC167 PRDX2 CEBPZOS FLNA NDUFS3 UQCR10 HSD17B4 FABP7 CAPN3 TRHDE GPD1 PLPPR5 NMRK1 SORBS3 ZNF260 SRBD1 GAS2L2 LPIN2 BCAT2 NPTX2 ADAMTS12 COX5B TSHR CDH18 CDH20 CRYBB3 ATP5PF CNTNAP2 RSPH6A DGKQ CDH8 SLC1A5 DUSP5 SMIM3 TMT1B PCNX3 ZNF687 LIAS AVPI1 SETD1A ETFRF1 ECHDC2 C9orf85 C1QTNF6 SMIM19 TTC39A KYAT3 ATP5MK TGIF2 DPYS TTC9B GRAP2 SF3A2 EPHA4 AS3MT LUM PCDH9 ODAD4 CRTC3 SLC30A5 HSPA12A H2AC20 DECR2 PLSCR3 EMILIN3 HIKESHI WWC3 MARCO NDUFS8 ZNF316 TESK1 ANAPC13 VWCE PELI3 LHX6 GBA3 RFLNA CD99L2 LRRC8A SPAG5 RMND5A DNAJB4 SC5D WFS1 REEP1 CDC42EP4 ASPN PLEKHM2 MPC2 CMIP FAM124B NDUFA9 CAVIN2 UBN1 GPT2 KCNT2 GRIN3A LAPTM5 ADAMTS20 FHIP1B SUCLG1 MAP3K14 ZNF404 LAMP3 BBOF1 ABCC1 PRR14 TGFBR1 SLC25A34 ADAMTS6 SLC7A2 NOB1 KRT7 LRRC17 HADH CD3G RHBDL3 DHDH TAGLN PAIP2 PPEF1 HOXB9 HDHD2 TRAM2 CDK15 EPHA3 TSPAN13 NPTXR ACKR1 DUSP19 LOXL3 HMCN2 FAM221A KLHL4 PPM1K WTIP SUFU OSMR CROT CEACAM20 VAT1L HYOU1 IFTAP METTL24 ATXN1L DKK1 DDX54 PTPN4 C4BPA DOT1L SLCO2A1 SLC39A10 VASN AP5Z1 OXSM HIVEP3 CDH5 SNAPC4 SOX18 LAMTOR2 MFNG ACAT1 KCNH4 PANX1 ZMIZ1 COQ5 MSRB1 CYP1A1 SYT7 DEFB1 DCAF6 PPP6R1 RPS21 MYG1 IGHMBP2 PKIA NCKAP5L HVCN1 ZNF613 ASAP1 SPARCL1 QDPR VPS41 KIAA0408 NDNF RAP2B TEX36 JAM2 SEMA3B KCNK3 TIMP4 DUSP4 PRSS12 GLUL COX7A2 FFAR3 ACO2 IQCB1 PRSS35 LLGL1 CNP LGI4 RAD54L2 SLC27A6 CELSR3 PMVK CHST1 PLEKHO1 CALHM5 TMEM53 BTNL2 DGKB ZZEF1 DLD GCNT3 PCCA RPA3 SMIM2 CEP170B ZNF24 SPACA6 COL5A2 STAR HEATR5A KLF8 NUDT2 CHERP ATP5MC3 PLCE1 IL17RA BPNT2 KERA HMGCS1 ZNF326 ZNF746 GRIA2 ESRP1 FXYD1 IFIT2 SLC24A2 ENPEP MCCC1 PCYT2 HMGCR FSTL5 ACTA2 NUAK1 CFAP73 IFI6 ECT2L H2BC26 RPS11 IZUMO4 FKBP14 MYO1B MAP3K3 COX7B OLFM4 TPM1 ONECUT2 PLEKHA6 ANGPTL5 MRPL12 BCKDK BCKDHB GALNT13 PCCB KLHL32 IFRD1 CLEC12B CLEC3B MAPK4 F3 LRRTM4 DPY19L1 NIPSNAP3B MSL2 PIEZO1 OGG1 SUSD4 TNRC18 C4orf17 HAPLN4 ALDH1L1 MNT SH3BGRL MTO1 SLC6A9 RAB36 SLCO4A1 SHISA6 HTR2C DHRS3 DKK2 CDC42BPB MID1IP1 PLXNA2 CMTM5 VMAC H3C6 ESRRA SCRN3 AK4 TMEM185A MAF1 IFT54 TRAPPC6B RNF208 TALDO1 ARID3C CCDC28A PHYH PHF20L1 ATG2A NDUFS2 TBX2 MEA1 SMCR8 MGST1 PPP2R2B PRR12 MAZ CFAP52 ENG DDX23 SH3PXD2B ROGDI ICAM1 ISLR RIMS3 CHTOP B3GNT9 NDUFS6 ADORA2A MLPH FECH HIBCH FAM110C PRR11 ZNF598 CALD1 FOSB TEX10 RREB1 GALM PLEKHG6 AXIN2 KLHL13 ELFN2 MRPL34 LY9 SLC22A3 CFAP70 SUCLA2 RAB43 HIVEP1 SLC6A4 PGD ZNF16 UQCC5 UBE4A MSMO1 ANAPC16 ANO3 DZIP3 MAP1S ADAM8 FSD1L MISO1 TM4SF18 CHURC1 KLHL40 COX8A BCAR1 CKB F9 MBP BAZ2A CARF DPY19L4 DHRS7 PPL GZMB ACLY OAZ1 TMEM232 PFKFB1 SH3BP5 ALDH1A2 DYRK3 PAPSS2 CNMD HOGA1 GDF10 CPQ ELOVL6 TNIP1 CYP7A1 TIMP1 SLC2A12 NOVA2 BTNL9 P4HTM ITGA7 DPY30 KHDRBS1 SDHC RPS9 CA2 TACR3 ZACN SEC14L1 RPL17-C18orf32 RPL9 ARHGEF9 EEIG1 UPF1 MFAP4 CLDN8 CALCRL NOS3 ASPNAT PDCD1LG2 LBH SNX10 CERS6 SDHD ECHDC1 ALDH1B1 CYSLTR1 SURF6 SPIDR ADAMDEC1 REXO1 TOMM7 SYNE3 HSPB1 MDGA1 MISP ATP5F1C EHBP1 ELAPOR1 CBR1 HIBADH HSBP1 COL18A1 RIN3 RAB17 ARL5A CHMP5 ARHGEF17 RAPGEF1 LY86 HPGDS BFAR RHOU TRABD2B ELOVL5 SNX33 SDR39U1 CTTN MSH3 SCN7A ZNF276 BRPF3 ATCAY ATP8A1 EXOSC7 RELL1 FKBP3 EBPL GZMA CPT1C CAMKV STRC MAP2 C14orf39 MVD SLC16A13 TMPRSS11F ARHGAP23 NELFCD NEXN LURAP1 DBT VPS25 P4HA1 URB2 GTF2H5 ACAA2 RAB39B CX3CL1 NREP HHEX EPHA2 RNF5 ITPR3 RAB22A MRPL51 PSMG3 PHB1 PLGRKT NEDD9 AGO2 TASOR2 SIGMAR1 NDUFB6 FAH NDST4 CSNK2A2 SLC3A2 GPX4 TMED7 ZYX TLR1 NFATC1 PPRC1 CSAD H2BC5 DOK7 LSM11 NDUFC1 RIDA NHSL3 SPRY1 MTHFD1 AMN1 TSC22D3 SNX6 ADCY5 UQCRC2 CNBP PCK1 ALDOC MT-ND6 ATP5ME HAX1 TRIM25 RNF216 ALDH1L2 PARK7 TERB1 TMPRSS4 PTN GBE1 NPL NEFL RERE GSTZ1 SLC6A17 VSIG2 TUBB NRK ABHD6 THAP2 BMAL2 CX3CR1 FGFBP3 MRAS CST6 PPP1R16B ACAD11 ZNF335 CCR7 MRPS28 MVK COX5A STK16 ZNF219 FMO5 RHBDL1 TMLHE PEX19 SCD HBB LGALS12 SLC36A4 H6PD BEX1 HPGD MTMR11 MIDN NR2E1 RFTN2 DHX37 PEX2 CYRIA MRPL45 RHOG NPAS1 TOMM40 SULT1C2 TNIP2 ETV7 MCRIP2 ATG12 IL4R CARD14

Column: VMS3-9-181-s008.xlsx-Table_S4_A_vs_C_mRNA_diffgene-Unnamed_1
Caption: HISAT2, including 7.8% multiple mapped clean reads and 83.9% uniquely mapped clean reads (Table **S4**)  Supporting information  Click here for additional data file
Genes (992): STRC MMRN1 CTLA4 CKAP2L ACTN2 IRX1 C17orf58 SPDEF TFAP2B BUB1 CYGB EGLN3 PWWP3B IL1RAP ACADL TRIM58 CEBPZOS RAB17 STK4 SLC24A3 CRYM PLIN2 CTSB IL21R CYCS ISG20 POSTN NKG7 LEPR RASSF2 RASGEF1B JAM2 RARRES1 ASAP1 MYBL2 SPATA4 PRR5L MICAL1 ACSS1 UPF1 C2CD2L KNDC1 HK3 NAV2 E2F1 GBE1 ME1 NFAM1 NSD2 NUPR1 RPS6KA1 SPRY3 CXCL14 PPP2R2B CAVIN1 PCYT2 ELF4 VWA7 INMT CHD5 GRN LCP1 NOS1 SYT12 RALA ACACA PLAU ACSM3 TEX36 POLR2E LRRC2 KGD4 SCGB1D1 BEX4 DKK2 CHRNA5 MLC1 MBP CHI3L1 GPC3 SLC18A2 MINDY2 CHDH POU2AF1 LRRC8B CTSL TNFRSF1B DLD CEACAM20 RGS4 CMBL SLC25A48 MAP3K20 MAPK4 CD99L2 MVP CXCR4 PPP6R1 ACOT7 DRD2 PLAAT5 BICC1 TMEM169 CSF3R CYB5B LHFPL2 GNS NALF2 PTGR1 E2F8 AACS NFKBIE KIF4A NPHS1 FANCB CD82 PTAFR CCL2 ELOVL4 TREH IL6 BCL2L14 MRPL47 PLCL2 ART4 TNFAIP2 PHLDA1 SERPINE2 FAM43A ULK1 GMIP SPATA31H1 NFKBIZ MPPED1 C5AR1 FGD4 MGST1 CTNNA3 FAM171A2 ZNF215 CD84 RSPH6A IL4R TRPV2 METRNL KIFC1 SCN3A EFHD2 TYROBP CPM CIDEA NRG1 SLC15A3 TREX1 ENO4 OAS2 MARCKSL1 FST ARL5A COTL1 TTC23L NCKIPSD SH3BP5 TRAF2 ANGPTL1 ADORA2B BACH1 TNFRSF8 MARCO OTUD7A AKNA GCDH ACE2 LPL ADA2 SESN1 MMP16 TYRO3 MYO1G PLVAP MGAM PDHX ELOVL6 ACTN1 SLC25A4 NEB FABP7 SLC24A2 METTL24 PCBD1 PKHD1L1 PACC1 NMUR2 DCLRE1B NDUFC2 CRYAB MMP9 ANKH LAMP3 PPM1K UGCG CPT1C SCRT1 C4A ATP13A4 MAT2A INPP5D LYPD6 SCARA3 ACO1 ECHDC2 ENOSF1 MTFR2 GDF10 HOGA1 PTGER3 GIMAP8 LY6D RGS10 SERPING1 HMOX1 NLGN1 ADAMTS18 KERA OLR1 MSRB1 ELN CASS4 WSCD2 OLFM1 FZD1 SYNPO2 PTK2B CA5B SMIM2 CDHR2 NT5DC1 CPT1B CHIA NMT2 ODC1 ROR1 ABCC11 ABHD15 SMAD7 ADRA2A ARHGAP28 TMEM204 KYAT3 LRRC25 AK4 SLC17A7 TREML2 DOK7 NCAPG IL7R CD320 MERTK ASB5 TNIP3 CDH17 SLC35D3 SYT7 CDS1 PGM1 MCM10 SGPL1 TENM2 SPAG17 IL33 SLC6A8 ABHD6 FLT4 ATF3 APIP NEGR1 UPP1 RBP5 SLC1A3 ZFYVE1 CKAP2 PDZRN4 SELP NIT1 TRIQK SLC11A1 LTB4R CCNF TENM4 SORCS1 MVK CNP STX3 LSS DDO XCR1 CLEC5A SDHC MAF1 SLIT2 PCSK9 CCDC178 ADAM8 ARMH4 PCDHAC2 IKBKE MRAS KCNS1 ALS2CL AREG ANK2 NPTX2 STK32C GYG2 RHOG PHEX ZNF746 BCKDHB UHRF1 TUBA3D AGTR1 RACGAP1 PTPN1 ENPP1 SC5D RAB31 C2 ATL2 CMKLR2 RGS5 DNAJB4 PTPN22 ECRG4 ID2 KIF14 DNAI3 GLYATL2 SLC22A23 CADM2 CRISP3 PIK3C2G CACNA1S CYP1B1 IVD SLC8A1 VEPH1 WFS1 RAB25 GJA5 MDGA1 STK10 NTRK2 MSC CYC1 CRYBG1 CILP2 CPPED1 RIPOR1 TBC1D20 PIK3R5 STEAP1 FBXL13 PLEC TALDO1 MOV10 ARAP2 PLEK MCCC2 CYBA ODAD4 TNC MMUT DHRS7 INSIG1 SLC25A17 MBNL3 TLR8 MT-CO1 MAPK10 ACKR1 TMEM74B TENM1 TMEM97 ARID4A S100A9 CSTB TRIM63 CTSZ IZUMO4 GRIA4 THRSP MMP27 IDO1 PTPRJ SFRP2 ZC3H12D SVIP JUP NDUFAF1 CDH8 RGS2 SLC25A1 CIDEC PI15 NCF2 CDC25B LAT2 TRAF3 MAPK9 SLC22A13 SEZ6L2 DUOX1 ALDH6A1 HDAC9 TAT TECR JAZF1 TICRR MSR1 PHYHD1 VDR CHGA VAV1 MX2 GRID1 ALDH4A1 TKT CAV2 ICAM1 MYO1E NCAN NANOS1 DEPDC1 DARS2 POLQ CAV1 KIF11 SHISA6 CYTIP ACADSB POU2F2 BAZ2A GZMA NYAP2 CELSR3 FABP3 CORIN DOCK10 PMVK CLEC12B DPT ATP6V0D2 AMDHD1 LAMB4 TMED7 CSK CEMIP MAP1S DGAT1 FRMPD4 ZIC4 LTF CMIP HIBADH PLA2G4D NPAS1 IFI6 TRIB3 ARRDC3 MPC2 GAMT CLSPN HAPLN3 IFITM3 ABCG1 HHEX SLC30A10 COL11A2 CDCA8 SLCO4A1 HES1 NIBAN2 SLC7A11 EPHA3 ABHD2 EHHADH IRX2 CIT RAB35 CPZ MCCC1 MN1 CA12 MYB STK39 DUOX2 MYOF ZFPM2 GBA1 PGLYRP2 HPSE PGCKA1 PDLIM7 CENPF RASL10B SERPINB6 LAG3 TBXAS1 ELOVL5 ICAM3 TTC7A VASP MED12L RASGRP4 PLCXD2 GLA AGL PTK7 F3 RELL1 NDUFS6 MYBPH MYH9 KISS1 HPSE2 FOXP4 BMP7 C21orf91 NDUFS8 MMP14 JCHAIN PRKCD ACLY CACNA2D1 RASAL1 RUNX2 TMEM215 PGD RHBDF2 CCR7 OGN NEFH PREX1 TGIF2 B4GALT5 HPGD ACER3 SLC9A4 ARHGAP30 TROAP CLCN7 SCD C16orf54 SLC8B1 ATP6V1G3 ALDH1A2 USP53 HADH PON3 TDRKH CD52 LHX6 ZYX HCLS1 LAMA5 MCRIP2 GJB1 CSAD CD200R1 STX1B CD53 DOP1B DLAT MICALL2 EFNA1 FCN1 ANKRD33 GGT5 ABCA1 PIK3AP1 PATL1 SLC15A2 LYZ VMP1 ST3GAL5 LGALS3 CYB561A3 COL4A5 HOOK2 SERPINB2 TIMM50 BCAT2 ALDOC CABP2 GPR68 AMMECR1 FBLN5 P2RY13 FAAP24 SNAP25 SHC3 TSPAN12 CCL22 SOX4 DNASE2 C16orf89 CBR1 PLAUR RDH5 HK1 DHRS7C GUSB RND1 MICAL2 LY75 DAB1 CNTN1 NEXN HTR3A COX7A1 ARHGEF4 ATP5PB ADM5 NPBWR1 G6PD NAALADL2 ITGA5 NDST4 SPTBN2 MRPL35 CYBB ENTPD2 SLC17A9 PON1 GPM6A GCAT CLDN11 S100A1 MAP3K3 CAPG IL27RA DUSP5 PGM5 RUSC1 DAPP1 PFKFB1 RGS7BP SDC1 ATP6V1B1 TNIP1 PRKAR1A PALM3 ITGA4 MAOA CMYA5 DGAT2 CYP51A1 DUSP4 COL18A1 VGF MGP SIGMAR1 KRT14 MTSS1 GALR1 PGM2 FAM20C IFI30 HAS1 THEMIS2 FLNA NHSL3 PPBP TIMP1 GNPTAB C3 EYA1 NAV1 OSCAR ST6GAL2 SLC7A8 PARP14 SLC6A9 PANK3 MSMO1 DECR1 DCXR FAM111B CCL11 ELAPOR1 EREG DPP4 ACAT2 FERMT3 SLAMF9 MT1A PCCB COL15A1 TSLIG1 NDRG1 ESRP1 SLC43A3 PEX3 SKOR1 TMPRSS4 CCL5 ARHGAP26 CD80 RELN COQ5 ARID3C ADORA2A AMOT CTSH TNFSF10 CD48 SLC2A4 RFTN1 MMP19 KSR1 PLEKHO1 TNFSF14 STARD13 ATP8B4 IL4I1 MVD NFKB2 BRD1 TIMP4 PSPH LGR5 ECHDC1 PHYH CXCL8 ZACN NKD2 MYOZ1 SDHD ASPNAT PGLYRP4 SASH3 SAR1A SYK PDHB DGKB UQCC5 GABRR2 SLC35F6 PCK1 DHRS9 RASGEF1A MIDN AOX1 NALCN IER5L ACAT1 SNED1 PAH KLF15 TTYH2 SUFU HOXA10 ARHGAP25 FNIP2 CCL19 SEMA3A PML BPHL FJX1 TSHR TCIRG1 SPP1 ANGPTL8 SIGLEC15 GPR88 ERCC6L BRCA2 SLC30A5 LYN FBXL19 KCNH5 SEMA3E MYBPC3 TIPE2 SINHCAF TIAM1 UROS CD19 QTRT2 ESPL1 LRIG1 ISOC2 ADAM22 ZSCAN9 TGFB1 MCHR1 PAPPA2 SLC37A2 FMNL1 MYLK4 GADD45G COL6A6 JAK2 CD44 CD83 TTC9B CLEC2L CTSA FILIP1L RIN3 MITF OXCT1 ABCC1 IL10RB MYO1F DNAJB7 LACTB2 FURIN ACP5 SLC2A12 GLT1D1 MLIP KLHL31 TASL GAB3 PLXNC1 CFAP276 GPSM2 CCDC87 DBT DDC GPNMB HSD17B12 SHISA9 SLC9B2 ALDH1B1 LGALS12 SLAMF7 CTSD AMPD3 BDKRB2 RAI14 TMEM127 CD14 MX1 EPHA4 IL1R2 GPX4 RAP2B CDHR1 CDO1 ATRNL1 SLC38A1 PANX1 DDIT4 CRABP1 ZFAND5 TRHDE PTPRR TM7SF2 ISLR CTSS KCNJ6 CD68 SNX8 CYTH1 PPARG RTL4 GALNT6 TRPM3 IER5 NEURL1B CDCA3 GDAP1L1 ENTPD1 UQCRQ SEC14L1 SLC4A8 TMEM130 ETV7 GPR82 PTPRC CD300C FKBP14 IGHMBP2 KCNN4 PTPRE PCP4L1 FMO1 CCR1 ATP6V0C PLEKHM1 LRCH4 GMFG FAH BCL3 C1QL2 TBC1D2 CEMIP2 TSC22D3 GPCPD1 DCSTAMP FKBP4 ASF1B NCF1 ST6GALNAC1 REL CNTNAP2 YBEY ITGB2 CENPE BIN2 NDUFA9 PAQR8 ITGBL1 CX3CL1 NAGS GNA15 FCAR KCNJ10 SHMT1 DOK2 NEFL MT-ND4L GLRA3 TGFB2 TNFRSF17 ACAN SAP30 AMBN ACSS2 BST2 DDIAS SPACA1 EGFL6 DKK1 NCAM2 LGMN ISLR2 KCNA6 RAB7B ABCA9 MTHFD1 STXBP2 FAM216B ALDH1L1 IRF2BP2 WDR46 CSF1 TNFSF18 CST6 EGR2 NIPSNAP3B NDFIP1 CSMD3 AMPH MAP3K8 DOK6 AQP4 TMEM232 FASN MFSD12 SYT1 SYNJ1 TBATA ST3GAL6 SLIT1 DOK3 ESRRG PTGES COL14A1 CRACD ALCAM POFUT3 HSD17B8 CRISPLD1 MZB1 SLC7A7 GABRA1 UBE2V1 SPI1 PRDX6 ARG1 PECR CISH PPAT KCNAB2 CLU CCNB1 SEMA3B PLK1 TDO2
